Paper: PMC12487937
Gene lists read by software from the paper's tables and supplementary files (Rummagene). Names were converted to human gene symbols, whatever the organism studied; row order is not kept.

Column: cm9-138-2481-s001.docx-0-ABL1
Genes (21): ARID1B, BCL2, B2M, ARID2, BRCA2, ATM, ALK, BTK, ARID1A, APC, BRAF, BLM, BRCA1, BCOR, BIRC3, BCORL1, BCL6, AKT3, ASXL1, BCR, ATRX

Column: cm9-138-2481-s001.docx-0-CARD11
Genes (20): CREBBP, CD274, CYLD, CUL4B, CCND1, CDKN2C, CUX1, CSF3R, CRBN, CCND2, CDKN1B, CXCR5, CIITA, CDKN2A, CBL, CRLF2, CCND3, CXCR4, CDKN2B, CTLA4

Column: cm9-138-2481-s001.docx-0-DIS3
Genes (21): IDH1, FGFR2, EZH2, FBXW7, IGLL5, DNM2, FGFR3, FAT1, EPHA7, FAS, EGR1, EP300, ERBB4, TENT5C, EGFR, GNAS, DNMT3A, IDH2, FLT3, DOT1L, FGFR1

Column: cm9-138-2481-s001.docx-0-IKZF1
Genes (21): LTB, KDM6A, KMT2C, IRF4, IRF8, MAX, MAF, KDM5A, KLHL6, MAFB, JAK3, KRAS, KMT2A, KMT2D, IL7R, JAK2, MALT1, KIT, IKZF3, LYST, ITK

Column: cm9-138-2481-s001.docx-0-MED12
Genes (17): NTRK3, P2RY8, MYH11, MYC, NRAS, MUC16, MYD88, MET, NTRK1, NCOR1, NT5C2, NCOR2, PAX5, NOTCH2, NOTCH1, NF1, MSH6

Column: cm9-138-2481-s001.docx-0-PDGFRB
Genes (21): SMO, RUNX1, PTPRD, SAMHD1, SF3B1, ROS1, SGK1, ROBO1, PIK3CA, PHF6, SETD2, RPL10, RB1, PRKCB, PRPF40B, PTPN11, PTPRT, SMARCA4, PRDM1, RELN, REL

Column: cm9-138-2481-s001.docx-0-SOCS1
Genes (21): ZNF292, TSC1, TP73, TYK2, TP53, TRAF3, STAT6, TP63, STAT5B, ZRSR2, TRAF2, TET2, TTN, ZAP70, STAT3, NSD2, SPEN, TCF3, TBL1XR1, SUZ12, UNC13D

Column: cm9-138-2481-s001.docx-2-Variables
Genes (6): IGLL5, TP73, IRF4, CREBBP, TP53, NRAS
